Paper: PMC9188256
Source: Rummagene, which extracts columns of genes from supplementary tables. Genes are given as human symbols even where the study used another organism, and not in the table's order.

Column: 12931_2022_2069_MOESM4_ESM.xlsx-Sheet5-Unnamed_1
Caption: ≥ 2.0 and p-values ≤ 0.05 (Fig. 1B, C). We identified 282 mRNAs and 1**4**  Additional file 4. Differentially expressed mRNAs in this study
Genes (277): ABCA13, ABO, ADGRG1, AFAP1, AGAP1, AGRN, AKR1C3, ALAS2, ALPK2, ANO5, ANXA3, APBA1, APOBEC3B, ARHGEF10, ARHGEF28, ASXL3, ATP1A4, B3GAT1, BEGAIN, BICDL2, BNC2, BSND, BSPRY, C17orf107, C19orf18, C1orf167, C4BPA, CADM1, CAMP, CASQ1, CBS, CCL3, CCL3L3, CCL4, CCL4L1, CCL4L2, CDH2, CDHR1, CEACAM6, CEACAM8, CFH, CHPF, CHRNA3, CIMAP2, CLGN, CLIC6, CMKLR1, CMPK2, COL13A1, COL27A1, COL6A2, COLGALT2, CRB1, CSMD1, CTAGE15, CXCL8, CXCR5, DAAM2, DBNDD1, DDIT4, DDR2, DEFA3, DHCR24, DHX58, DISP3, DLG5, DNAI3, DPY19L2, DRAXIN, DRD3, DUSP1, DUSP2, EBF4, EFNA1, EFNA5, EFR3B, EIF2AK2, ELANE, ENPP5, EPHB4, ERBB2, ERRFI1, EXOC3L1, FAM131B, FAM53A, FAT4, FCRL3, FCRL6, FGF14, FGFBP2, FHAD1, FNDC11, FOLR3, FOSB, FOXD2, FSIP2, FZD8, G0S2, GALNT8, GCM1, GFPT2, GFUS, GLB1L2, GLI3, GNLY, GNRHR, GOLGA8O, GPR15, GPR153, GPR42, GPT2, GZMB, H1-6, H4C11, HBD, HEPHL1, HERC5, HEY1, HLA-DPA1, HLA-DQA1, HLA-DQB1, HMCN1, HSD17B2, IFI27, IFI44, IFI44L, IFI6, IFIT1, IFIT2, IFIT3, IFIT5, IGFBP3, IL17C, INSC, IQGAP3, IRX3, ISG15, KAZN, KCNK17, KIAA0319, KIAA1671, KIF19, KIR2DL1, KIR3DL2, KLHL4, KLRB1, KLRC3, KRTAP16-1, LAMA2, LAMP3, LCNL1, LGR6, LINGO2, LRFN2, LRRN3, LSMEM2, LVRN, MAB21L3, MAP2, MGAM2, MICA, MMP23B, MX1, MYO6, NAIP, NCR1, NECAB1, NHERF2, NMUR1, NRCAM, NRN1, NTN4, NTRK1, NUAK1, NUTM2F, OAS1, OAS3, OASL, OLAH, OPRM1, OVCH1, P2RX2, PAK6, PCDH1, PCDHGA10, PCDHGA11, PCDHGA12, PCDHGA4, PCDHGA5, PCDHGA6, PCDHGA7, PCDHGA8, PCDHGA9, PCDHGB2, PCDHGB3, PCDHGB5, PCDHGB6, PCDHGB7, PCDHGC4, PCDHGC5, PCP4L1, PDGFRB, PDZD4, PLAAT3, PODN, POFUT3, POU2AF3, PPP2R3B, PRF1, PRRG4, PRSS23, PTCH1, PVALB, PXDN, RAI14, RAMP1, RBFOX2, RETN, RGPD6, RGS13, RGS9, RHBDL3, RIGI, RNF17, RNF175, RORB, RSAD2, RUNX1T1, S1PR5, SACK1A, SAMD12, SAMD9L, SCARA5, SCNN1D, SDK1, SFRP5, SIGLEC1, SKIC2, SKIDA1, SNX7, SORCS3, SOWAHC, SOX13, SPACDR, SPON2, SPTBN5, SPX, SSTR3, SYTL2, TCERG1L, TCL1A, TEK, TERB2, TKTL1, TM4SF19, TMEM17, TMEM176A, TMEM176B, TMEM45B, TMEM63C, TMPRSS11D, TNFSF18, TRPC3, TRPV3, TXNDC5, UMODL1, VLDLR, VMO1, VSTM2B, WASHC2A, XAF1, ZCCHC2, ZFR2, ZNF365, ZNF608, ZNF683, ZNF709
